Paper: PMC5789890 (part 4 of 4)
Gene lists read by software from the paper's tables and supplementary files (Rummagene). Names were converted to human gene symbols, whatever the organism studied; row order is not kept.

Column: 41598_2018_20287_MOESM5_ESM.xlsx-Supp_2h_Unloading_v_Reloading-Gene_Symbol
Caption: each experimental condition compared to baseline, identified large alterations in DNA methylation profiles (Fig. **4A**)  Supplementary File 4 (SM5)
Genes (1052): ABAT, ABCA7, ABCD4, ABL1, ABR, ACAD10, ACTA1, ACTR3C, ACVR1, ACVRL1, ADA2, ADAM12, ADAMTS14, ADAMTS2, ADARB2, ADGRD1, ADPRHL1, AFF3, AGAP1, AGK, AHSP, AIF1L, AKAP12, AKAP13, AKT1, AKT3, ALDH3A1, ALDH8A1, ALKAL1, ALOXE3, ALPL, ANK1, ANKRD11, ANKRD35, ANKS1A, ANTXR1, ANXA11, AOAH, APBA2, APEX2, APP, APPL2, AQP3, ARFGEF1, ARFRP1, ARHGAP1, ARHGAP12, ARHGAP21, ARHGAP27, ARHGEF4, ARID5A, ARIH1, ARL15, ARL4A, ARL9, ARMC10, ARNT, ARRDC4, ASAP2, ASB2, ASXL2, ASXL3, ATAD3C, ATF4, ATF7, ATG4B, ATG7, ATG9A, ATP10D, ATP1B2, ATP8A1, ATP8B3, ATXN1, ATXN7, AUTS2, BACH2, BAG2, BAG6, BAIAP2L1, BANK1, BARHL1, BCAR1, BCL2, BCL2L14, BCOR, BEGAIN, BIN1, BKGD, BLCAP, BLOC1S2, BMP5, BMP7, BMPR1A, BRCA2, BRD9, BRF1, BRF2, BRINP2, BRME1, BRMS1, BUB3, C11orf24, C12orf57, C16orf89, C2, C20orf173, C21orf91, C22orf39, C2orf68, C5orf24, C5orf52, C6orf118, C6orf89, C8B, CABIN1, CACNA1D, CACNA1H, CACNB4, CACNG8, CADM3, CADM4, CAMK1D, CAMK4, CARNS1, CASP3, CATSPER1, CATSPERB, CAVIN1, CBFA2T3, CBLL2, CBS, CBX5, CCDC12, CCDC149, CCDC3, CCDC33, CCDC6, CCDC90B, CCDC92, CCNYL1, CD6, CD93, CDC42SE2, CDH4, CDIPT, CDK1, CDKAL1, CEP126, CEP43, CFAP46, CFAP74, CFAP92, CHAD, CHLSN, CHMP1B, CHRNA7, CHUK, CIAO3, CIC, CIMAP2, CLC, CLCA1, CLCN5, CLHC1, CLIC6, CLIP1, CLPSL1, CLRN3, CLSPN, CLSTN2, CMAS, CMIP, CMTM3, CNOT6, CNOT8, CNTNAP2, CNTNAP3, CNTNAP4, CNTNAP5, COA1, COL22A1, COL27A1, COL5A1, COMMD5, COP1, COPS9, COQ8B, CORO1C, CORO2B, CPA1, CPA5, CPEB1, CPEB3, CPED1, CRB1, CRYBB2, CS, CSMD2, CSTF1, CTNND2, CTTN, CUL1, CUX1, CXXC1, CYB5A, CYB5D2, CYP11B2, CYP1A1, CYP1B1, CYRIA, CYRIB, DAAM1, DAB1, DACH1, DBF4, DDR1, DENND2B, DEPDC1, DET1, DGAT2, DGCR6L, DGKI, DHX58, DIDO1, DIP2C, DIS3L, DISP3, DLGAP1, DLGAP2, DMKN, DNAAF5, DNAH2, DNAH3, DNAI1, DNAJC11, DNM2, DNM3, DNMT1, DNMT3B, DOC2A, DOCK5, DOK6, DPF3, DPH1, DRC8, DTWD2, DTX4, DUOX1, DUSP16, DYNLT1, EDNRB, EDRF1, EEF2, EFNA5, EGR4, EIF2AK1, EIF4B, EIF4G3, ELFN1, EMC1, EMILIN1, EMSY, ENG, ENOX1, EPHX3, ERC2, ERCC6L, ERICH1, ERICH5, ERRFI1, ESYT2, ETV3, ETV7, EVA1A, EXOC3L2, EXOC4, EXOC6, EXPH5, EYA4, F11R, FADS2, FAIM2, FAM111A, FAM13A, FAM209B, FAM227A, FAM228A, FAM78B, FAM89A, FARS2, FASTK, FASTKD3, FBLN7, FBRSL1, FBXL8, FBXO21, FBXO27, FCHO1, FCHSD2, FECH, FGF5, FGFR1, FGFR2, FHIP1B, FHIP2B, FILIP1, FIP1L1, FKBP10, FKBP2, FKBP5, FLOT1, FLYWCH1, FMNL2, FOXJ3, FOXK1, FOXN2, FOXP1, FRAT2, FSIP1, FTCDNL1, FTL, FUBP1, FUCA1, FYN, GABARAPL2, GABBR2, GABRP, GADD45G, GALNT17, GALNT2, GAS7, GATA6, GATB, GCLM, GDF9, GDNF, GFAP, GHR, GIMAP4, GIMD1, GJB6, GLB1L2, GLI3, GLS, GMDS, GMIP, GNA12, GNAQ, GNAS, GNG12, GNG7, GNL1, GOLPH3L, GOLT1A, GOT1L1, GPA33, GPC3, GPM6A, GPR146, GPR6, GPSM1, GPX3, GRAP2, GRB7, GREM2, GRIA2, GRIK4, GRIN3B, GRIP2, GRK4, GRM2, GRM4, GSAP, GSE1, GTF2H4, HACD2, HACL2, HAL, HASPIN, HEMGN, HERC2, HEY2, HIVEP1, HJURP, HMGA2, HMOX2, HNF1B, HNMT, HNRNPM, HOPX, HOXB3, HOXB4, HOXC10, HPD, HPS4, HS1BP3, HS6ST2, HSPA12A, HTR2A, HTRA4, HYDIN, HYOU1, IAH1, ICA1L, ICE2, IFITM1, IFT140, IFT38, IGF1R, IGF2, IGF2BP1, IGFBP5, IGSF8, IKZF1, IKZF3, IL10RB, IL13, IL1R2, IL4R, INAFM1, INF2, ING5, INPP5A, INSYN2A, INTS10, INTS11, INTS6, IQSEC1, IRF1, IRF2, IRF2BP2, IRF5, ISG15, ITGAV, ITGAX, ITGB1BP1, ITIH5, ITPK1, ITPR2, ITPRIP, ITSN2, IZUMO1, JAG1, JAKMIP3, JCAD, KBTBD11, KCNAB2, KCNC4, KCND3, KCNE3, KCNIP4, KCNJ16, KCNK5, KDM4B, KDM5C, KDM7A, KHDRBS3, KIAA1958, KIF16B, KIF27, KIF3C, KITLG, KLF6, KLHDC1, KLHDC8A, KLHL25, KLHL32, KLHL42, KLHL8, KLRD1, KRT36, KRTAP27-1, KXD1, LAD1, LAMA2, LAMA5, LAP3, LATS2, LCOR, LDLRAD1, LGALS1, LGALS7, LGALS9B, LGI2, LHFPL2, LHFPL5, LILRB4, LIMK2, LIPC, LONRF3, LOXHD1, LPXN, LRAT, LRCH3, LRCH4, LRMDA, LRP11, LRRC14, LSAMP, LSM6, LSMEM2, LTBP1, LY6G5C, LYAR, LYL1, LYRM2, MACROD1, MAEA, MAGI2, MAN2B1, MAN2C1, MAP2K1, MAP3K8, MAP4K4, MAPK4, MAPK6, MATCAP2, MATN1, MAVS, MBD1, MBNL2, MBOAT2, MBTPS1, MCF2, MCIDAS, MCM3, MCU, MDGA1, MDGA2, MED14, MED15, MEGF6, MEIOC, MEIS2, METTL24, MEX3A, MFSD2A, MGAT5, MGMT, MICAL2, MINDY4, MIPOL1, MITD1, MMP16, MOG, MOV10, MPP1, MRPL34, MRPS10, MRPS14, MRPS15, MRPS25, MSI2, MSRB3, MST1, MTFMT, MTIF2, MTNR1B, MTOR, MTPAP, MTTP, MTUS1, MUCL3, MX1, MXRA7, MYH11, MYH14, MYH7, MYLK4, MYO10, MYO9A, MYOM2, MZF1, MZT2B, NAA11, NAPB, NAT14, NAV3, NCOR2, NDRG4, NDUFB10, NDUFB8, NDUFS6, NEK3, NEO1, NEU1, NEXN, NFATC1, NFE2, NFE2L2, NFIX, NFKBIZ, NIPA1, NKD2, NLGN4X, NLRC3, NMNAT1, NOL4L, NOM1, NPAS2, NPAS3, NPFF, NPHP4, NPTXR, NR0B1, NR1D1, NR2C2, NR2F6, NR4A1, NR4A3, NRG1, NRM, NRXN2, NRXN3, NT5C1A, NT5DC3, NTMT2, NUB1, NUDT10, NUP155, NUP205, NXF3, NXN, OAZ3, OCRL, ODF2, OGFOD3, OGN, OMG, OPLAH, OSGIN1, OSGIN2, OTULINL, OXSM, PABPC4, PACRG, PACS1, PAGE4, PAICS, PAK6, PALLD, PARL, PARP4, PARP8, PCBD1, PCDH10, PCDH19, PCDHA1, PCDHA13, PCED1A, PCLAF, PCP2, PDE8A, PDE8B, PELI2, PFKFB3, PFKFB4, PGAP2, PGAP3, PGP, PHAF1, PHC2, PHF12, PHF20L1, PHOSPHO1, PHRF1, PIAS4, PIEZO1, PIGK, PIM1, PIP5K1B, PITPNC1, PITPNM3, PJA2, PKD1, PLA2G4E, PLB1, PLCB1, PLCD1, PLEKHA5, PLPP1, PLPPR4, PLRG1, PMM2, PMPCA, PNO1, POM121L2, POU6F2, PPP1CC, PPP1R12B, PPP1R17, PPP1R27, PPP1R7, PPP1R9A, PPP1R9B, PPP2R2A, PPP2R2D, PRDM16, PRDM9, PRELID3A, PRICKLE2, PRIM1, PRKACB, PRKAR1B, PRKCA, PRKCD, PRKCE, PRKCH, PRKDC, PRMT5, PROM1, PROSER3, PRR14L, PRR23C, PRR35, PRRT1, PRRX1, PSMC3IP, PSMD3, PSMD9, PSME4, PSMG2, PSPH, PSTPIP2, PTH, PTK2, PTP4A2, PTPN7, PTPRG, PTPRN2, PWWP2B, PXN, QTMAN, RAB11FIP3, RAB13, RAB15, RAB39A, RAB42, RAB6A, RAB7A, RABGEF1, RAD51B, RAI1, RALA, RANBP3L, RANGAP1, RAP1GAP2, RAPGEF1, RAPGEF4, RASA3, RASL10A, RASSF8, RBFOX3, RBM10, RBM20, RBM33, RBMS2, RBP2, RDX, REEP1, RET, RETREG3, RFC5, RFX7, RGS16, RIMS1, RIN3, RIOK3, RNF126, RNF144A, RNF150, RNF224, RNF32, RNF8, ROBO2, RP1, RPL27A, RPS11, RRM2B, RSF1, RSPH14, RSPO3, RSRP1, RTF1, RTL5, RUNX1T1, RUNX2, RWDD1, RXRA, RYK, SACK1F, SAMD1, SART3, SCAP, SCIN, SCN11A, SCN5A, SCP2, SDF2L1, SDR39U1, SEMA3E, SEMA4B, SEZ6, SFI1, SGMS1, SGPL1, SH2D4B, SH3BP5L, SH3RF3, SHANK2, SHBG, SHISA3, SHMT2, SHPK, SHROOM3, SIAH2, SIPA1L3, SIVA1, SKIC3, SKIL, SLAMF8, SLC10A7, SLC12A1, SLC12A7, SLC15A1, SLC16A3, SLC16A7, SLC19A1, SLC1A2, SLC25A15, SLC25A52, SLC29A3, SLC2A9, SLC35F4, SLC38A2, SLC39A13, SLC39A8, SLC41A2, SLC45A3, SLC4A3, SLC4A5, SLC51B, SLC5A11, SLC71A1, SLC8B1, SLC9A3, SLCO2B1, SLF1, SLX9, SMAD3, SMAD7, SMARCAD1, SMG6, SMIM1, SMIM12, SMIM35, SMO, SMOC2, SNAI1, SNTG1, SNTG2, SNX10, SOCS2, SOCS6, SORCS1, SPAG6, SPATA6L, SPDEF, SPEG, SPHK1, SPMIP10, SPR, SPRR2A, SPRYD3, SPTB, SPTLC1, SRPK2, SRRM1, ST8SIA2, STARD13, STIM1, STIP1, STK17A, STK25, STK32C, STX2, STXBP4, SWT1, SYBU, SYCP1, SYK, SYNE3, SYNJ2, SZRD1, TAF4, TAF4B, TAF6L, TANC2, TAP2, TARS3, TAS2R14, TBC1D2, TBC1D21, TBC1D28, TBC1D4, TBL1X, TBL1XR1, TCERG1, TCF24, TCTN1, TEKTL1, TENM2, TENM4, TENT4A, TGIF1, THADA, THAP4, THAP6, THBS4, THEM4, THOP1, THSD7A, TIAM2, TIMM44, TIMP4, TJP1, TJP2, TLE2, TM6SF1, TM9SF4, TMCC1, TMEM120A, TMEM128, TMEM132D, TMEM176B, TMEM200B, TMEM204, TMEM210, TMEM212, TMEM44, TMEM68, TMLHE, TNFRSF19, TNIK, TNIP3, TNKS, TNN, TNNC1, TNNT2, TNR, TNRC18, TNS1, TNS3, TNS4, TNXB, TP53I11, TPCN1, TRA2A, TRAF3, TRAF5, TRAIP, TRAPPC12, TRAPPC9, TRERF1, TRIL, TRIM67, TSPAN11, TTC22, TTF2, TUBB, TULP1, TXNRD2, TYK2, U2AF2, UBALD1, UBASH3B, UBE2H, UBE3C, UBE4A, UBR5, UFD1, UGT1A10, UHRF1, UHRF2, UIMC1, ULK3, UMODL1, UNC5A, UNC80, UNCX, USH1C, USP10, USP40, VARS1, VARS2, VAV2, VEGFA, VMA21, VOPP1, VPS4A, VPS8, WAC, WASHC5, WDR4, WDR46, WIPF1, WNK2, WNK4, WNT7B, WRAP73, WSB2, WT1, XKR4, XYLT1, YTHDF2, ZBTB2, ZBTB47, ZBTB7C, ZC3H11D, ZC3H18, ZC3H7B, ZCCHC2, ZDHHC23, ZDHHC6, ZFHX3, ZFP92, ZFYVE28, ZGLP1, ZGRF1, ZIC4, ZMAT3, ZMYM4, ZNF107, ZNF143, ZNF16, ZNF233, ZNF347, ZNF385D, ZNF423, ZNF436, ZNF438, ZNF609, ZNF654, ZNF674, ZNF728, ZNF74, ZNF746, ZNF790, ZNF804B, ZNHIT6, ZP3, ZWINT

Column: 41598_2018_20287_MOESM6_ESM.xlsx-Supp_5-Gene_Symbol
Caption: increased gene expression after loading (1.19 ± 0.08) that then further increased during unloading (1.**5**)  Supplementary File 5 (SM6)
Genes (81): ABCB1, ADSS1, AFF3, APLP1, ART3, ATF6B, AXIN1, BICC1, BNIP3, C11orf24, C4B, C8B, CA5A, CACNA1H, CAMK4, CNTNAP2, CPED1, CPT1A, DEFB131A, DLGAP2, DRC9, EVX2, FBXL17, FREM2, GAS7, GMIP, GOT1L1, GRIFIN, GRIK2, HDDC3, HEG1, HIPK4, HOXB1, HOXC13, HSPD1, IGF2BP3, IL19, ITPK1, KLHDC1, KSR2, LIME1, LTB, MICAL3, MYO10, MYO16, NDUFC2, NPPB, NR2F6, NUB1, NUP205, OPA1, PARL, PBK, PLAAT3, PTH1R, RBM20, RNF14, RSU1, SEC24B, SETD3, SH2D6, SLC25A24, SOCS4, SORCS1, SPHKAP, SPOCD1, STAG1, STAMBPL1, STIM1, TCF24, TENT4A, TIFAB, TM6SF1, TRAF1, TSEN15, TTYH1, UBR5, VGLL4, ZC3H11D, ZFP2, ZNF562

Column: 41598_2018_20287_MOESM4_ESM.xlsx-Supp_3_PI3K_Loading-Gene_Symbol
Caption: in mammalian growth, proliferation and protein synthesis26,27, was differentially regulated across experimental conditions (Fig. **3**)  Supplementary File 3 (SM4)
Genes (155): ANGPT1, ANGPT2, ANGPT4, ATF6B, BCL2, BCL2L1, BCL2L11, BRCA1, CASP9, CCND1, CCND3, CDK6, CDKN1A, CHAD, CHUK, COL1A2, COL2A1, COL4A1, COL4A2, COL4A4, COL4A5, COL6A1, COL6A2, COL6A3, COL6A6, COL9A3, CREB3L1, CREB3L2, CREB3L3, CREB3L4, CREB5, CSF1, CSF1R, EFNA5, EGF, EGFR, EIF4E1B, EPHA2, FASLG, FGF1, FGF10, FGF11, FGF12, FGF13, FGF14, FGF17, FGF18, FGF19, FGF23, FGF4, FGF7, FGF8, FGFR1, FGFR3, FLT1, FLT4, FN1, FOXO3, G6PC3, GHR, GNB2, GNG12, GNG5, GNG7, GNG8, GNGT2, GSK3B, HSP90AA1, HSP90AB1, IFNA14, IFNAR1, IFNAR2, IKBKB, IL2RB, IL4, IL4R, INS, INSR, ITGA1, ITGA3, ITGA5, ITGA6, ITGA7, ITGA8, ITGA9, ITGB5, ITGB7, JAK1, JAK2, JAK3, KDR, KIT, KITLG, KRAS, LAMA1, LAMA3, LAMA4, LAMA5, LAMC3, LPAR1, MAP2K1, MAP2K2, MCL1, MTOR, MYB, NOS3, NR4A1, PCK1, PDGFA, PDGFB, PDGFC, PDGFD, PHLPP2, PIK3AP1, PIK3R1, PIK3R2, PIK3R3, PIK3R5, PKN2, PPP2R1A, PPP2R2A, PPP2R2B, PPP2R2C, PPP2R2D, PPP2R3C, PPP2R5C, PPP2R5D, PPP2R5E, PRKAA1, PRKCA, PTK2, RAC1, RAF1, RBL2, RHEB, RPTOR, RXRA, SGK1, SGK3, SOS1, SPP1, STK11, THBS1, THBS2, THBS4, THEM4, TNR, TNXB, VEGFA, VWF, YWHAB, YWHAE, YWHAG, YWHAQ, YWHAZ

Column: 41598_2018_20287_MOESM4_ESM.xlsx-Supp_3_PI3K_Unloading-Gene_Symbol
Caption: in mammalian growth, proliferation and protein synthesis26,27, was differentially regulated across experimental conditions (Fig. **3**)  Supplementary File 3 (SM4)
Genes (175): AKT1, AKT2, AKT3, ANGPT1, ANGPT4, ATF4, ATF6B, BCL2, BCL2L1, BCL2L11, BRCA1, C8orf44-SGK3, CASP9, CCND3, CCNE2, CDC37, CDK6, CDKN1B, CHAD, CHRM2, COL1A1, COL4A1, COL4A2, COL4A3, COL6A1, COL6A3, COL6A5, COL9A2, COL9A3, CREB1, CREB3L2, CREB3L4, CREB5, CRTC2, CSF1, CSF1R, CSF3R, EFNA2, EFNA4, EFNA5, EGF, EGFR, EIF4B, EPHA2, FGF11, FGF13, FGF14, FGF19, FGF2, FGF22, FGF23, FGF4, FGF5, FGFR1, FGFR2, FGFR3, FGFR4, FLT4, FN1, FOXO3, GNB1, GNB2, GNB3, GNB4, GNG11, GNG12, GNG13, GNG2, GNG5, GNG7, GNGT2, GRB2, GSK3B, GYS1, HRAS, IFNA2, IFNAR1, IFNAR2, IGF1R, IKBKB, IL2RA, IL4R, IL6R, IL7, INS, INSR, ITGA1, ITGA11, ITGA5, ITGA6, ITGA8, ITGA9, ITGAV, ITGB1, ITGB3, ITGB4, JAK2, KDR, KITLG, KRAS, LAMA2, LAMA4, LAMA5, LAMB1, LAMB2, LAMB3, LAMC1, LAMC2, LAMC3, LPAR1, LPAR2, LPAR4, MAP2K1, MAP2K2, MET, MYB, MYC, NFKB1, NGF, NGFR, NOS3, NR4A1, OSMR, PCK1, PCK2, PDGFA, PDGFB, PDGFC, PDGFRA, PDGFRB, PHLPP2, PIK3AP1, PIK3CD, PIK3R2, PIK3R5, PIK3R6, PKN2, PPP2CA, PPP2CB, PPP2R1B, PPP2R2A, PPP2R2B, PPP2R2C, PPP2R5A, PPP2R5C, PPP2R5D, PRKCA, PRLR, PTEN, PTK2, RAC1, RAF1, RBL2, RELN, RHEB, RPTOR, RXRA, SGK1, SPP1, STK11, TCL1B, THBS1, THBS2, THBS4, THEM4, TLR2, TLR4, TNC, TNN, TNR, TNXB, TSC2, VEGFA, YWHAE, YWHAZ

Column: 41598_2018_20287_MOESM4_ESM.xlsx-Supp_3_PI3K_Reloading-Gene_Symbol
Caption: in mammalian growth, proliferation and protein synthesis26,27, was differentially regulated across experimental conditions (Fig. **3**)  Supplementary File 3 (SM4)
Genes (209): AKT1, AKT2, AKT3, ANGPT1, ANGPT2, ANGPT4, ATF2, ATF6B, BCL2, BCL2L1, BCL2L11, BRCA1, CCND2, CCND3, CCNE2, CD19, CDC37, CDK4, CDK6, CDKN1B, CHAD, CHRM2, COL1A1, COL2A1, COL4A1, COL4A2, COL4A4, COL4A6, COL6A1, COL6A2, COL6A3, COL6A6, COL9A1, COL9A2, COL9A3, CREB3L1, CREB5, CSF1R, CSF3R, CSH2, DDIT4, EFNA5, EGFR, EIF4B, EIF4E1B, EPHA2, EPO, F2R, FGF1, FGF12, FGF13, FGF14, FGF16, FGF17, FGF19, FGF2, FGF22, FGF3, FGF5, FGF7, FGF8, FGF9, FGFR1, FGFR2, FGFR3, FGFR4, FLT1, FLT4, FN1, G6PC2, G6PC3, GH2, GHR, GNB1, GNB2, GNB3, GNB5, GNG11, GNG12, GNG2, GNG5, GNG7, GNGT2, GRB2, GSK3B, GYS1, HGF, HRAS, HSP90AA1, HSP90AB1, IFNA13, IFNAR1, IFNAR2, IGF1R, IKBKB, IKBKG, IL2RA, IL2RG, IL4, IL4R, IL6R, INS, INSR, IRS1, ITGA1, ITGA11, ITGA2B, ITGA6, ITGA7, ITGA9, ITGAV, ITGB1, ITGB3, ITGB4, ITGB5, ITGB7, ITGB8, JAK1, JAK2, JAK3, KDR, KRAS, LAMA1, LAMA3, LAMA4, LAMA5, LAMB1, LAMB2, LAMB3, LAMC1, LAMC2, LAMC3, LPAR1, LPAR2, LPAR3, MAP2K1, MAP2K2, MAPK1, MET, MLST8, MTOR, MYB, NFKB1, NGF, NOS3, NR4A1, NRAS, OSM, PCK1, PDGFA, PDGFB, PDGFC, PDGFRB, PGF, PHLPP1, PHLPP2, PIK3AP1, PIK3CG, PIK3R1, PIK3R2, PIK3R3, PIK3R5, PIK3R6, PKN1, PKN2, PPP2CA, PPP2R1A, PPP2R1B, PPP2R2B, PPP2R2C, PPP2R2D, PPP2R3C, PPP2R5A, PPP2R5C, PPP2R5D, PRKAA1, PRKAA2, PRKCA, PRL, PRLR, PTK2, RAC1, RAF1, RBL2, RELN, RHEB, RPTOR, RXRA, SGK1, SGK2, SGK3, SOS1, SPP1, TCL1B, THBS1, THBS2, THBS4, TLR2, TNN, TNR, TNXB, TSC2, VEGFC, VWF, YWHAE, YWHAG, YWHAH, YWHAQ, YWHAZ

Column: 41598_2018_20287_MOESM8_ESM.xlsx-Supp_7-Gene
Caption: muscle tissue sample. RNA was extracted using standard Tri-Reagent procedure via chloroform/isopropanol extractions and **7**  Supplementary File 7 (SM8)
Genes (47): ADSS1, AFF3, APLP1, ART3, AXIN1, BICC1, C11orf24, C8B, CACNA1H, CAMK4, CNTNAP2, CPED1, CPT1A, DLGAP2, FBXL17, FREM2, GAS7, GRIK2, HEG1, HOXB1, HSPD1, IGF2BP3, IL19, KLHDC1, LTB, MTFR1L, MYO10, MYO16, NR2F6, NUB1, NUP205, ODF2, PLAAT3, PTH1R, RPL35A, RSU1, SETD3, STAG1, STIM1, TENT4A, TM6SF1, TRAF1, UBR5, UNC45A, ZC3H11D, ZFP2, ZNF562
